Paper: PMC3680937
Source: Rummagene, which extracts columns of genes from supplementary tables. Genes are given as human symbols even where the study used another organism, and not in the table's order.

Column: bcr3230.nxml--Unnamed_0
Caption: to target the 80 up-regulated genes contained in the Tag signature [see Additional file **1**]  Z-scores of top gene hits for siRNA screen in MDA-MB231 cellsANLNCHEK1KIF11RRM1RRM2TPX2
Genes (6): KIF11 TPX2 RRM2 RRM1 CHEK1 ANLN
